Paper: PMC11483424
Gene lists read by software from the paper's tables and supplementary files (Rummagene). Names were converted to human gene symbols, whatever the organism studied; row order is not kept.

Column: tcr-13-09-4786.nxml-Table_1-Genes
Genes (13): ASPM, CAP2, CDKN3, CXCL12, EGR1, FST, IGFBP3, NUSAP1, PRC1, RACGAP1, RND3, SOCS2, TOP2A
